Paper: PMC12465513
Source: Rummagene, which extracts columns of genes from supplementary tables. Genes are given as human symbols even where the study used another organism, and not in the table's order.

Column: 40359_2025_Article_3424.nxml-Table_2-Interviewees_1
Genes (7): RPS13, RPS15, RPS16, RPS17, RPS18, RPS19, RPS20
